Paper: PMC6924581
Source: Rummagene, which extracts columns of genes from supplementary tables. Genes are given as human symbols even where the study used another organism, and not in the table's order.

Column: ott-12-11069.nxml--Target_Gene
Caption: expression in solid tumors and the pathways it is involved in are summarized in **Table 1**  Expression and Pathways Affected by miR-451CAB39RAB14MIFCDKN2D, MAP3K1YwhazIKK-βIL6RATF2c-MycPSMB8/NOS2MCL-1MDR1TRIM66PSMB8Ywhaz/Fox3IL-6RCXCL16LRH-1MDR1/P-glycoproteinNEDD9
Genes (10): IL6R NEDD9 CAB39 PSMB8 MYC MIF ATF2 TRIM66 CXCL16 RAB14
